Paper: PMC6742600 (part 1 of 2)
Source: Rummagene, which extracts columns of genes from supplementary tables. Genes are given as human symbols even where the study used another organism, and not in the table's order.

Column: mmc2.xlsx-S2A_Up-regulated-Unnamed_0
Caption: 1,127 genes significantly deregulated by GATA2 induction, 700 were downregulated and 427 were upregulated (**Table S2**)  Table S2. GATA2 Downregulated Genes in HEPs Day 10 EBs, Related to Figure 3
Genes (411): ABCC4 ACAA1 ACADM ACAP1 ACAT1 ACOT7 ADCYAP1 ADGRE2 AGK AHSA1 AIF1 ALDH1A1 ALOX12 ALOX5 ANK1 ANXA4 APBB1IP APOBEC3B APTX ARHGAP25 ARHGAP9 ARHGDIB ARHGEF6 ARID5A ARMC8 ARV1 ASAH1 ASPNAT ATG4C ATG4D ATP2A3 ATP5MC1 ATP6AP1 ATP6V0B AURKAIP1 BAG1 BAZ1A BCL2L11 BCL3 BID BLVRA BLVRB BOLA3 C11orf21 C1QBP CAT CCDC125 CCDC137 CCDC69 CCND3 CCNH CD300A CD33 CD44 CD48 CD53 CD55 CD82 CDCA5 CDK4 CELF2 CENPV CERKL CFAP161 CFAP210 CFP CHD3 CHPT1 CKB CKS2 CLEC11A CMBL CMPK1 CMPK2 CNDP2 COMMD8 COMTD1 COPS3 CORO1A CPVL CSF1R CST3 CYC1 CYCS CYRIA DCPS DCXR DDX39A DEF8 DHCR24 DKC1 DNAJC9 DNMT1 DNPH1 DOCK5 DPP3 DTX3L DUT EBNA1BP2 ECE2 EEF2KMT EFHC2 EIF2AK2 EIPR1 EPSTI1 FAH FAM110A FAM117A FARSA FBL FCER1G FERMT3 FIRRM FKBP1B FKBP4 FOXN2 FXN FYB1 GABRE GAD1 GAK GAL GALC GAPT GATA1 GCSAML GINS1 GLA GMNN GMPR GP9 GPATCH4 GTF3A GUSB GYPA HACD1 HACD4 HADH HBA1 HBA2 HBE1 HBG1 HBG2 HBQ1 HBZ HCLS1 HCST HDHD3 HERC5 HES4 HGF HIRIP3 HMGN4 HMGN5 HPRT1 HSH2D HSPBP1 HSPD1 HSPE1 HYAL3 IFI27 IFI6 IFIT1 IFITM1 IFITM3 IL2RG IMP4 INPP5D IRAG2 IRF7 ISG15 ITGA2B ITM2A IVD JTB KAT5 KATNB1 KCNH2 KIF15 KIF21B KLF1 LAP3 LCP1 LGALS16 LGALS9 LMO4 LRRC58 LRRC8D LST1 LYN LYSMD2 LYZ MAK16 MAPKAPK3 MATK MAX MBP MDH2 MED27 METTL1 MGST1 MIA2 MPHOSPH6 MPO MPV17L2 MRM2 MRPL12 MRPL18 MRPL21 MRPL27 MRPL37 MRPL4 MRPL48 MRPS12 MRPS15 MRPS34 MRRF MRS2 MS4A3 MSRB1 MT1G MT1X MT2A MTFP1 MTHFD1 MTHFD2 MX1 MYB MYD88 MYL4 N4BP2L1 NAA38 NAT10 NCAPG NCAPH NCF4 NCKAP1L NDC1 NDUFAF8 NDUFS7 NFE2 NHERF1 NIP7 NIT2 NME1 NMRAL1 NOLC1 NOP16 NOP2 NOSTRIN NQO2 NT5M OAS3 OSBPL6 PA2G4 PAK1IP1 PARP12 PARP3 PARP9 PCLAF PCNA PDGFC PDSS1 PGAP2 PGP PIK3AP1 PIK3CG PIM2 PLAC8 PLCG2 PLEK PLIN2 PLSCR1 PLTP PLXNC1 PNPT1 POLR3K PPA1 PPIF PRG2 PRG3 PRKAR2B PRMT3 PRSS57 PRTN3 PSD4 PSMB8 PSMG1 PSTPIP2 PTDSS1 PTDSS2 PTGES2 PTGS1 PTK2B PTMA PTPN6 PUM3 QPRT R3HDM4 RAB38 RAB8A RAC2 RASAL3 RASGRP2 RASSF1 RBM28 RCL1 REEP4 RELN RGS1 RGS10 RGS18 RHCE RIGI RNASEH2B RNASEL RNF126 RPL17 RPL22L1 RPS6KB1 RRP9 RTKN2 RUNX1 SASH3 SCN7A SCO1 SDHA SDHAF3 SDHB SEC22C SERPINB1 SERPINB6 SERPINF1 SH2D2A SLC22A16 SLC27A2 SLC30A10 SLC38A1 SLC38A5 SLC38A6 SLC39A3 SLC43A3 SLC5A6 SMAP2 SMARCA2 SMIM1 SMIM10 SMIM24 SPI1 SPN SQOR SRGN STAP1 STAR STAT1 STAT5A STING1 STK17B STK4 STXBP2 SUV39H1 TAGLN2 TALDO1 TBCC TDG TDRD9 TEC TENT2 TENT5C TESC TESMIN TEX30 TFDP2 TFRC THEM4 THEMIS2 TIMCC TIMM10 TIMM10B TIMM29 TIMP3 TNFAIP8 TOE1 TOMM5 TP53RK TRIM14 TRIM25 TRIM58 TRIM6 TRMT1 TSR1 TST TUBA4A TWNK TYROBP UCP2 UNC13D UQCC4 UROD USP18 UTP4 UVRAG VPS4A VRK2 WDR12 XAF1 XBP1 XPOT YDJC YIF1B ZBTB16

Column: mmc2.xlsx-S2A_Up-regulated-Unnamed_1
Caption: 1,127 genes significantly deregulated by GATA2 induction, 700 were downregulated and 427 were upregulated (**Table S2**)  Table S2. GATA2 Downregulated Genes in HEPs Day 10 EBs, Related to Figure 3
Genes (411): ABCC4 ACAA1 ACADM ACAP1 ACAT1 ACOT7 ADCYAP1 ADGRE2 AGK AHSA1 AIF1 ALDH1A1 ALOX12 ALOX5 ANK1 ANXA4 APBB1IP APOBEC3B APTX ARHGAP25 ARHGAP9 ARHGDIB ARHGEF6 ARID5A ARMC8 ARV1 ASAH1 ASPNAT ATG4C ATG4D ATP2A3 ATP5MC1 ATP6AP1 ATP6V0B AURKAIP1 BAG1 BAZ1A BCL2L11 BCL3 BID BLVRA BLVRB BOLA3 C11orf21 C1QBP CAT CCDC125 CCDC137 CCDC69 CCND3 CCNH CD300A CD33 CD44 CD48 CD53 CD55 CD82 CDCA5 CDK4 CELF2 CENPV CERKL CFAP161 CFAP210 CFP CHD3 CHPT1 CKB CKS2 CLEC11A CMBL CMPK1 CMPK2 CNDP2 COMMD8 COMTD1 COPS3 CORO1A CPVL CSF1R CST3 CYC1 CYCS CYRIA DCPS DCXR DDX39A DEF8 DHCR24 DKC1 DNAJC9 DNMT1 DNPH1 DOCK5 DPP3 DTX3L DUT EBNA1BP2 ECE2 EEF2KMT EFHC2 EIF2AK2 EIPR1 EPSTI1 FAH FAM110A FAM117A FARSA FBL FCER1G FERMT3 FIRRM FKBP1B FKBP4 FOXN2 FXN FYB1 GABRE GAD1 GAK GAL GALC GAPT GATA1 GCSAML GINS1 GLA GMNN GMPR GP9 GPATCH4 GTF3A GUSB GYPA HACD1 HACD4 HADH HBA1 HBA2 HBE1 HBG1 HBG2 HBQ1 HBZ HCLS1 HCST HDHD3 HERC5 HES4 HGF HIRIP3 HMGN4 HMGN5 HPRT1 HSH2D HSPBP1 HSPD1 HSPE1 HYAL3 IFI27 IFI6 IFIT1 IFITM1 IFITM3 IL2RG IMP4 INPP5D IRAG2 IRF7 ISG15 ITGA2B ITM2A IVD JTB KAT5 KATNB1 KCNH2 KIF15 KIF21B KLF1 LAP3 LCP1 LGALS16 LGALS9 LMO4 LRRC58 LRRC8D LST1 LYN LYSMD2 LYZ MAK16 MAPKAPK3 MATK MAX MBP MDH2 MED27 METTL1 MGST1 MIA2 MPHOSPH6 MPO MPV17L2 MRM2 MRPL12 MRPL18 MRPL21 MRPL27 MRPL37 MRPL4 MRPL48 MRPS12 MRPS15 MRPS34 MRRF MRS2 MS4A3 MSRB1 MT1G MT1X MT2A MTFP1 MTHFD1 MTHFD2 MX1 MYB MYD88 MYL4 N4BP2L1 NAA38 NAT10 NCAPG NCAPH NCF4 NCKAP1L NDC1 NDUFAF8 NDUFS7 NFE2 NHERF1 NIP7 NIT2 NME1 NMRAL1 NOLC1 NOP16 NOP2 NOSTRIN NQO2 NT5M OAS3 ORAI1 OSBPL6 PA2G4 PAK1IP1 PARP12 PARP3 PARP9 PCLAF PCNA PDGFC PDSS1 PGAP2 PGP PIK3AP1 PIK3CG PIM2 PLAC8 PLCG2 PLEK PLIN2 PLSCR1 PLTP PLXNC1 PNPT1 POLR3K PPA1 PPIF PRG2 PRG3 PRKAR2B PRMT3 PRSS57 PRTN3 PSD4 PSMB8 PSMG1 PSTPIP2 PTDSS1 PTDSS2 PTGES2 PTGS1 PTK2B PTMA PTPN6 PUM3 QPRT R3HDM4 RAB38 RAB8A RAC2 RASAL3 RASGRP2 RASSF1 RBM28 RCL1 REEP4 RELN RGS1 RGS10 RGS18 RHCE RIGI RNASEH2B RNASEL RNF126 RPL17 RPL22L1 RPS6KB1 RRP9 RTKN2 RUNX1 SASH3 SCN7A SCO1 SDHA SDHAF3 SDHB SEC22C SERPINB1 SERPINB6 SERPINF1 SH2D2A SLC22A16 SLC27A2 SLC30A10 SLC38A1 SLC38A5 SLC38A6 SLC39A3 SLC43A3 SLC5A6 SMAP2 SMARCA2 SMIM1 SMIM10 SMIM24 SPI1 SPN SQOR SRGN STAP1 STAR STAT1 STAT5A STING1 STK17B STK4 STXBP2 SUV39H1 TAGLN2 TALDO1 TBCC TDG TDRD9 TEC TENT2 TENT5C TESC TESMIN TEX30 TFDP2 TFRC THEM4 THEMIS2 TIMCC TIMM10 TIMM10B TIMM29 TIMP3 TNFAIP8 TOE1 TOMM5 TP53RK TRIM14 TRIM25 TRIM58 TRIM6 TRMT1 TSR1 TST TUBA4A TYROBP UCP2 UNC13D UQCC4 UROD USP18 UTP4 UVRAG VPS4A VRK2 WDR12 XAF1 XBP1 XPOT YDJC YIF1B ZBTB16

Column: mmc2.xlsx-S2B_Down-regulated-Unnamed_0; mmc2.xlsx-S2B_Down-regulated-Unnamed_1
Caption: 1,127 genes significantly deregulated by GATA2 induction, 700 were downregulated and 427 were upregulated (**Table S2**)  Table S2. GATA2 Downregulated Genes in HEPs Day 10 EBs, Related to Figure 3
Genes (665): A2M ABCA1 ABL2 ACKR5 ACO1 ACVRL1 ADA2 ADAMTS1 ADAMTS12 ADAMTS6 ADARB1 ADCY4 ADGRL2 AFDN AFF4 AGFG2 AHNAK AKT3 ALDH1A2 ALPK3 AMOTL2 ANKRD1 ANTXR2 ANXA1 AP1S2 APLNR APOA1 APOLD1 AQP1 ARHGAP28 ARHGAP29 ARHGEF12 ARL4C ARMCX2 ARMCX4 ARSG ASAP1 ASAP3 ATG4A B3GNT5 B4GALT1 BAALC BAMBI BAZ2B BCL6B BCL9 BEX5 BGN BIN1 BIRC2 BLTP1 BMPR2 BOD1 BRI3 BTBD3 BTBD7 BTG2 C1S C1orf54 CA14 CACHD1 CACNA2D1 CACNB3 CADM1 CALCRL CALD1 CALU CAMSAP2 CASK CAV1 CAV2 CBFA2T2 CBY1 CCDC178 CCDC80 CCDC85B CCKBR CCL2 CCM2L CCN1 CCN2 CCND1 CCSER2 CD109 CD200 CD69 CD93 CDC42EP1 CDH1 CDH13 CDH2 CDH5 CDH7 CDKL1 CEACAM1 CELSR3 CFAP97 CHMP2A CKAP4 CLDN4 CLDN5 CLEC1A CLEC1B CLEC2D CLIP3 CMTM3 CMTM8 CNN1 CNOT12 CNTFR COL15A1 COL1A2 COL25A1 COL4A1 COL4A2 COL4A5 COL5A1 COL5A2 COL6A1 COL6A2 COLEC12 CPED1 CPLANE1 CPNE2 CRABP1 CRABP2 CREB3 CREB5 CREM CRHBP CRIM1 CRIP2 CRIPTO CSRP2 CTSF CTSL CTTN CUL7 CXXC4 CYB5A CYP27A1 DAAM1 DAB2 DAB2IP DACT1 DCAF15 DCBLD2 DCHS1 DDHD1 DDX25 DGKA DLC1 DMRTA1 DNAAF4 DNAJC18 DNAJC27 DNASE1L3 DOCK6 DOK4 DPCD DPYSL3 DPYSL4 DRAM2 DUSP1 DUSP11 DVL3 DYSF ECE1 ECSCR EDIL3 EDN1 EFEMP2 EFR3B EIF4G3 ELOVL4 ENTPD1 ENTPD4 EPB41L4A EPCAM EPHA2 EPHA4 EPHB1 EPHB4 ERG ESM1 ESRP1 ETS1 ETS2 EXOC4 F2RL1 F2RL2 FAM107B FAM114A1 FAM171A1 FAM171B FAM184A FAM241A FARP1 FAT4 FBLIM1 FBLN1 FBN2 FBXO25 FBXO36 FBXW7 FERMT2 FGF12 FGFR1 FHIT FILIP1 FLNB FLNC FLRT2 FLT4 FN1 FNDC4 FOXA2 FOXO1 FREM2 FRMD4A FRMD6 FRYL FSCN1 FSTL1 FXYD6 FZD10 GADD45B GADD45G GAP43 GARRE1 GAS6 GASK1B GATA3 GCC2 GDPD5 GIMAP4 GIMAP8 GLI3 GNA14 GNG11 GNG7 GON4L GPC3 GPR143 GPR19 GRB14 GREB1L GSK3B HDAC5 HEBP1 HEG1 HIF3A HLX HMCN1 HMGA2 HOPX HOXA10 HOXA11 HOXA13 HOXA9 HOXB7 HOXB9 HSPG2 HYAL2 ID1 IFI16 IGDCC3 IGDCC4 IGF1R IGFBP4 IL32 IL6ST ISLR ITGA8 ITGAV ITGB5 ITM2C ITPKB ITSN1 JAG1 JAM2 JAM3 JCAD JPH1 JUN JUNB KALRN KANK1 KCNC4 KDELR3 KDM3A KDR KHDRBS3 KIAA1217 KIF16B KIF21A KITLG KL KLF10 KLF2 KLF6 KLF7 L1TD1 LAMA1 LAMB1 LGALS1 LIFR LIMCH1 LMCD1 LOXL2 LPAR1 LRCH1 LRIG3 LRMDA LRP11 LRRC32 LSAMP MAF MAGI1 MAL2 MAP4K2 MAP4K3 MARCKS MBNL2 MCC MCOLN3 MCUB ME1 MEF2C METTL15 METTL18 MFAP2 MGLL MLF1 MMD MME MMP16 MMRN2 MOCS3 MOSMO MPDZ MRC1 MRC2 MSI1 MSX1 MXRA8 MYEF2 MYO6 MYO7A MYOCD MYORG MYZAP NAALAD2 NCKAP1 NCKAP5 NCKAP5L NDFIP2 NDRG2 NEBL NEDD9 NEK3 NENF NES NFIC NHSL1 NHSL2 NLGN3 NMRK1 NOG NOVA1 NOVA2 NR2F2 NR4A1 NRG3 NRP2 NRXN1 NT5E NUAK2 NUDT14 NUDT7 OLFML3 OTX2 P3H2 PABIR3 PAK1 PALLD PAQR7 PARVA PCDH10 PCDH12 PCDH17 PCGF3 PCMTD2 PDE4B PDE4D PDE8A PDGFA PDGFB PDGFD PDLIM2 PDLIM4 PDZD2 PEAK1 PERP PHACTR2 PHGDH PHLDA1 PHLDB2 PI4K2A PIK3C2A PIP4K2B PITPNA PITX2 PLAGL1 PLAU PLCD1 PLEC PLEKHA1 PLPP2 PLPPR5 PLXNA2 PMP22 PODXL POGZ PPP1R3B PRAG1 PRCP PRDM1 PRKAA2 PRKCH PRKN PRND PROCR PRRX2 PRSS23 PRTG PTK2 PTPN14 PTPRB PTPRG PTPRN2 PTPRS R3HDM2 RAB25 RAB30 RAB3B RABAC1 RALA RAMP2 RASA1 RASAL2 RASGRP3 RASIP1 RASSF8 RBFOX2 RBM47 RBP1 RBPMS RCAN2 RCBTB2 RDX RECK REEP1 RGMB RGS3 RGS5 RGS6 RHOB RHOJ RIC1 RIMS2 RIN1 RND1 RNF146 RNF150 RNF152 RNF19A RNF217 RRAS RTL8A RYBP RYK RYR3 S100A10 S100A13 S100Z S1PR1 SALL1 SAMD4A SAMD4B SASH1 SAV1 SBF2 SBSPON SC5D SCG5 SCHIP1 SCN3B SCUBE1 SEC24D SELENOM SELENOP SEMA4G SEMA6A SERPINE2 SERPINH1 SFRP1 SGIP1 SGK1 SH3D19 SH3GL1 SH3PXD2A SH3PXD2B SH3RF1 SHC1 SHE SHROOM2 SHTN1 SKIL SLC12A4 SLC16A2 SLC18A1 SLC27A3 SLC2A13 SLC38A2 SLC41A1 SLC44A1 SLC44A2 SLC7A7 SLIT3 SMAD4 SMAD9 SMARCA1 SMIM29 SMIM3 SMO SMTN SMTNL1 SMTNL2 SNCAIP SNRK SNX18 SNX21 SNX7 SORBS3 SORL1 SOST SOX13 SOX17 SOX4 SP5 SP6 SPARC SPIN4 SPNS2 SPOCK2 SPOCK3 SPTAN1 SPTBN1 SRGAP1 SRGAP2 SSBP2 ST3GAL6 ST6GAL1 STEAP2 STX12 SULT1C4 SUSD4 SYN2 SYT14 TAGLN TAL2 TBC1D4 TBX3 TCFL5 TCIM TDRP TEAD1 TEK TENT5B TET1 TFPI TFPI2 TGFBI TGFBR2 TGFBR3 THBD THSD1 TIAM1 TIGD4 TJP1 TM4SF1 TM4SF18 TMEM101 TMEM204 TMEM243 TMEM26 TMEM37 TMEM45A TMEM54 TNFAIP1 TNFAIP2 TNFAIP3 TNFRSF10D TNFRSF11A TNFRSF19 TNFRSF21 TNNC1 TNS3 TP53INP1 TPBG TPD52L1 TPST1 TRIM2 TRIO TRO TSC22D2 TSLIG3C TSPAN11 TSPAN13 TSPAN18 TSPAN7 TSPAN9 TTC28 TTC39B TTLL1 TULP3 TUSC3 TVP23A TYRO3 UACA UBE4B UNC119 USP31 UTRN VASH1 VCAN VIM VSIG10 VWA5A VWF WASF1 WASF3 WASL WFS1 WLS WWP1 YAP1 YPEL3 ZBTB26 ZBTB39 ZC2HC1A ZFP36 ZFP36L1 ZFPM2 ZNF415 ZNF451 ZNF462 ZNF521 ZNF559 ZNF571 ZNF677 ZNF880 ZSCAN30 ZSWIM5

Column: mmc4.xlsx-Sheet_1-Table_S4_Marker_list_by_cluster_based_on_DEGs_of_d10_related_to_Figure_S4
Caption: based on DEGs (1,127 genes) identified in our bulk RNA-seq analysis (HEPs day 10) (**Table S4**)  Table S4. Marker List by Cluster Based on DEGs of d10, Related to Figure S4
Genes (404): ABCA1 ABCC4 ACAP1 ACAT1 ACVRL1 ADAMTS5 ADCY4 AGK AIF1 ALDH1A2 ALPK3 ANXA1 APLNR APOBEC3B ARHGAP28 ARHGAP29 ARHGDIB ARHGEF12 ARID5A ATG4A ATP5MC1 ATP6AP1 B4GALT1 BAALC BAZ2B BCL6B BGN BID BIN1 BLVRB BOD1 BTBD3 BTG2 C1orf54 CALCRL CASK CAV1 CAV2 CCDC80 CCDC85B CCKBR CCL14 CCN1 CCND3 CCNH CD109 CD44 CD69 CD82 CD93 CDC42EP1 CDCA5 CDH1 CDH13 CDH5 CDKL1 CELF2 CELSR3 CFP CHD3 CHMP2A CKS2 CLDN4 CLEC1A CMBL CMTM3 COL1A2 COL25A1 COL5A1 COL6A2 COLEC12 COMMD8 COMTD1 CPED1 CPNE2 CREB5 CREM CRHBP CRIP2 CST3 CTSF CUL7 CYRIA DAAM1 DAB2 DCHS1 DCPS DDHD1 DDX25 DEF8 DGKA DLC1 DNAJC18 DNAJC9 DOCK5 DOCK6 DOK4 DPYSL3 DUSP1 DYSF ECE1 ECSCR EDIL3 EDN1 EFEMP2 ELOVL4 ENTPD1 EPHB1 EPHB4 ERG ESRP1 ETS1 ETS2 F2RL2 FAM107B FAM114A1 FAM184A FAT4 FCER1G FGF12 FGFR1 FILIP1 FLNB FLRT2 FLT4 FXYD6 FZD10 GAD1 GADD45B GAK GAP43 GDPD5 GIMAP4 GIMAP8 GLA GNA14 GNG11 GPR143 GSK3B HACD1 HEBP1 HEG1 HERC5 HLX HMCN1 HOPX HOXA10 HOXA9 HSPG2 HYAL2 ID1 IFI16 IFITM3 IGF1R IGFBP4 IL32 IL6ST IRF7 ITGA2B ITGA8 ITGB5 IVD JAG1 JAM3 JCAD JUN JUNB KANK1 KAT5 KCNC4 KDM3A KIF21A KITLG KLF1 KLF2 KLF6 KLF7 LAMB1 LIMCH1 LMCD1 LOXL2 LPAR1 LRIG3 LRMDA LRRC8D LYN LYZ MAF MAGI1 MAL2 MAP4K2 MAPKAPK3 MARCKS MBNL2 MCOLN3 MCUB MEF2C MLF1 MME MMRN2 MRC1 MRPL21 MRPL37 MRPS12 MRPS15 MT1G MXRA8 MYEF2 MYL4 MYO6 MYO7A MYZAP N4BP2L1 NAA38 NAT10 NCKAP1 NCKAP5L NES NHSL2 NME1 NMRK1 NOG NOSTRIN NQO2 NR2F2 NR4A1 NRP2 NT5E NUAK2 NUDT14 NUDT7 OLFML3 OSBPL6 PAK1IP1 PARVA PCDH10 PCDH12 PCDH17 PCDHGA12 PCMTD2 PDE4B PDE4D PDGFA PDGFD PDLIM2 PEAK1 PGAP2 PHACTR2 PHLDA1 PIK3C2A PLAGL1 PLCD1 PLSCR1 PLXNA2 PODXL POLR3K PRCP PRDM1 PRDM13 PRKAA2 PRKCH PROCR PRTG PSMB8 PSTPIP2 PTK2 PTPN14 PTPN6 PTPRB PTPRG PTPRN2 PTPRS R3HDM4 RALA RAMP2 RASAL2 RASGRP3 RASIP1 RASSF1 RBFOX2 RBM28 RBM47 RCBTB2 RDX RELN RGS3 RGS5 RHOB RHOJ RIMS2 RNF126 RNF19A RRAS S100A13 S1PR1 SASH1 SBF2 SCHIP1 SCN3B SEC24D SELENOP SERPINE2 SERPINF1 SFRP1 SGIP1 SGK1 SHC1 SHE SHTN1 SKP2 SLC12A4 SLC18A1 SLC38A11 SLC38A5 SLC41A1 SLC44A1 SLC44A2 SLC7A7 SMAD4 SMIM29 SMIM3 SMTN SMTNL1 SNCAIP SNRK SNX7 SOST SOX13 SOX17 SOX4 SP5 SPIN4 SPTAN1 SPTBN1 SRGAP1 SSBP2 STAT5A STEAP2 STING1 STX12 SULT1C4 SUV39H1 SYT14 TAGLN TAGLN2 TALDO1 TBC1D4 TCIM TEAD1 TEK TENT5B TESMIN TFPI TFPI2 TGFBI TGFBR3 THBD THEM4 THSD1 TIAM1 TIMM10 TIMM29 TIMP3 TJP1 TM4SF1 TM4SF18 TMEM101 TMEM204 TMEM37 TMEM54 TNFAIP1 TNFAIP2 TNFRSF11A TNFRSF19 TNFRSF21 TNNC1 TRIM14 TRIM2 TRMT11 TSPAN18 TSPAN7 TSPAN9 TTC39B UBE4B UNC13D USP31 UTRN VASH1 VIM VWF WASF3 WFS1 WWP1 YAP1 YIF1B YPEL3 ZBTB39 ZFP36 ZNF451 ZNF462 ZNF521 ZNF677 ZNF880 ZSCAN30

Column: mmc4.xlsx-Sheet_1-Unnamed_7
Caption: based on DEGs (1,127 genes) identified in our bulk RNA-seq analysis (HEPs day 10) (**Table S4**)  Table S4. Marker List by Cluster Based on DEGs of d10, Related to Figure S4
Genes (600): ABCA1 ABCC4 ABL2 ACADM ACAP1 ACAT1 ACO1 ACOT7 ACVRL1 ADA2 ADAMTS1 ADAMTS12 ADCY4 ADGRL2 AGK AHSA1 AIF1 ALDH1A2 ALPK3 AMOTL2 ANTXR2 ANXA1 AP1S2 APLNR APOBEC3B ARHGAP28 ARHGAP29 ARHGDIB ARHGEF12 ARID5A ARMCX2 ASAH1 ASAP3 ATG4A ATP5MC1 ATP6AP1 B4GALT1 BAALC BAMBI BAZ2B BCL6B BEX5 BGN BID BIN1 BLVRA BLVRB BOD1 BOLA3 BTBD3 BTG2 C1QBP C1orf54 CA14 CACNA2D1 CADM1 CALCRL CASK CAV1 CAV2 CCDC137 CCDC80 CCDC85B CCKBR CCN1 CCN2 CCND1 CCND3 CCNH CD109 CD200 CD44 CD55 CD69 CD82 CD93 CDC42EP1 CDCA5 CDH1 CDH13 CDH2 CDH5 CDK4 CDKL1 CELF2 CELSR3 CENPV CFP CHD3 CHMP2A CKB CKS2 CLDN4 CLEC1A CMBL CMTM3 CNDP2 CNN1 COL1A2 COL25A1 COL4A1 COL4A2 COL5A1 COL6A1 COL6A2 COLEC12 COMMD8 COMTD1 COPS3 CPED1 CPNE2 CPVL CRABP1 CRABP2 CREB5 CREM CRHBP CRIP2 CRIPTO CSRP2 CST3 CTSF CUL7 CYB5A CYC1 CYCS CYP27A1 CYRIA DAAM1 DAB2 DCBLD2 DCHS1 DCPS DCXR DDHD1 DDX25 DEF8 DGKA DHCR24 DKC1 DLC1 DNAJC18 DNAJC9 DNPH1 DOCK5 DOCK6 DOK4 DPCD DPP3 DPYSL3 DUSP1 DUT DYSF ECE1 ECSCR EDIL3 EDN1 EFEMP2 ELOVL4 ENTPD1 EPCAM EPHB1 EPHB4 ERG ESRP1 ETS1 ETS2 F2RL1 F2RL2 FAM107B FAM114A1 FAM171B FAM184A FAT4 FBL FBLN1 FBN2 FCER1G FGF12 FGFR1 FILIP1 FKBP1B FKBP4 FLNB FLNC FLRT2 FLT4 FN1 FSTL1 FXYD6 FZD10 GAD1 GADD45B GAK GAL GAP43 GARRE1 GDPD5 GIMAP4 GIMAP8 GINS1 GLA GMNN GNA14 GNG11 GPATCH4 GPC3 GPR143 GREB1L GSK3B GTF3A HACD1 HDAC5 HEBP1 HEG1 HERC5 HLX HMCN1 HMGA2 HMGN4 HOPX HOXA10 HOXA9 HOXB7 HSPBP1 HSPD1 HSPE1 HSPG2 HYAL2 ID1 IFI16 IFITM1 IFITM3 IGDCC4 IGF1R IGFBP4 IL32 IL6ST IMP4 IRF7 ITGA2B ITGA8 ITGB5 ITM2A ITM2C ITSN1 IVD JAG1 JAM3 JCAD JTB JUN JUNB KANK1 KAT5 KCNC4 KDM3A KDR KIF21A KITLG KLF1 KLF2 KLF6 KLF7 L1TD1 LAMA1 LAMB1 LIMCH1 LMCD1 LOXL2 LPAR1 LRIG3 LRMDA LRRC58 LRRC8D LYN LYZ MAF MAGI1 MAK16 MAL2 MAP4K2 MAPKAPK3 MARCKS MBNL2 MCOLN3 MCUB MDH2 MEF2C MFAP2 MGST1 MLF1 MME MMRN2 MPHOSPH6 MRC1 MRC2 MRM2 MRPL12 MRPL21 MRPL27 MRPL37 MRPS12 MRPS15 MRPS34 MRS2 MSX1 MT1G MT1X MT2A MTFP1 MTHFD1 MTHFD2 MXRA8 MYEF2 MYL4 MYO6 MYO7A MYZAP N4BP2L1 NAA38 NAALAD2 NAT10 NCKAP1 NCKAP5L NDC1 NDFIP2 NEK3 NES NHERF1 NHSL2 NME1 NMRK1 NOG NOLC1 NOP16 NOP2 NOSTRIN NQO2 NR2F2 NR4A1 NRP2 NT5E NUAK2 NUDT14 NUDT7 OLFML3 OSBPL6 OTX2 P3H2 PA2G4 PAK1 PAK1IP1 PAQR7 PARVA PCDH10 PCDH12 PCDH17 PCMTD2 PCNA PDE4B PDE4D PDGFA PDGFD PDLIM2 PEAK1 PERP PGAP2 PHACTR2 PHGDH PHLDA1 PHLDB2 PIK3C2A PIM2 PITX2 PLAGL1 PLAU PLCD1 PLEKHA1 PLIN2 PLSCR1 PLTP PLXNA2 PMP22 PNPT1 PODXL POLR3K PPA1 PPIF PPP1R3B PRCP PRDM1 PRKAA2 PRKCH PRMT3 PROCR PRSS23 PRTG PSMB8 PSMG1 PSTPIP2 PTDSS1 PTGES2 PTK2 PTMA PTPN14 PTPN6 PTPRB PTPRG PTPRN2 PTPRS QPRT R3HDM2 R3HDM4 RAB25 RAB38 RAB3B RALA RAMP2 RASAL2 RASGRP3 RASIP1 RASSF1 RBFOX2 RBM28 RBM47 RBP1 RBPMS RCBTB2 RDX RECK RELN RGMB RGS3 RGS5 RHOB RHOJ RIMS2 RNASEH2B RNF126 RNF19A RPL17 RPL22L1 RRAS S100A10 S100A13 S1PR1 SALL1 SASH1 SBF2 SC5D SCG5 SCHIP1 SCN3B SCO1 SDHA SDHAF3 SEC22C SEC24D SELENOP SEMA6A SERPINE2 SERPINF1 SERPINH1 SFRP1 SGIP1 SGK1 SHC1 SHE SHTN1 SKIL SLC12A4 SLC16A2 SLC18A1 SLC38A1 SLC38A2 SLC38A5 SLC41A1 SLC44A1 SLC44A2 SLC5A6 SLC7A7 SMAD4 SMIM29 SMIM3 SMTN SMTNL1 SNCAIP SNRK SNX7 SORL1 SOST SOX13 SOX17 SOX4 SP5 SPARC SPIN4 SPTAN1 SPTBN1 SRGAP1 SRGAP2 SSBP2 ST3GAL6 STAT5A STEAP2 STING1 STX12 STXBP2 SULT1C4 SUV39H1 SYT14 TAGLN TAGLN2 TALDO1 TBC1D4 TBX3 TCIM TEAD1 TEK TENT5B TESMIN TET1 TFDP2 TFPI TFPI2 TFRC TGFBI TGFBR3 THBD THEM4 THSD1 TIAM1 TIMCC TIMM10 TIMM29 TIMP3 TJP1 TM4SF1 TM4SF18 TMEM101 TMEM204 TMEM37 TMEM45A TMEM54 TNFAIP1 TNFAIP2 TNFRSF10D TNFRSF11A TNFRSF19 TNFRSF21 TNNC1 TOE1 TOMM5 TPBG TPST1 TRIM14 TRIM2 TRMT1 TSPAN13 TSPAN18 TSPAN7 TSPAN9 TSR1 TTC39B TUBA4A UBE4B UCP2 UNC119 UNC13D UROD USP31 UTRN VASH1 VCAN VIM VSIG10 VWA5A VWF WASF1 WASF3 WDR12 WFS1 WLS WWP1 XBP1 XPOT YAP1 YDJC YIF1B YPEL3 ZBTB39 ZFP36 ZFP36L1 ZNF451 ZNF462 ZNF521 ZNF677 ZNF880 ZSCAN30

Column: mmc3.xlsx-EBs_d2-Unnamed_4
Caption: cluster based on the expression of key marker genes (adjusted p value < 0.05) (**Table S3**)  Table S3. scRNA-Seq Marker List for EBs d2, Related to Figure 4
Genes (713): AARS1 AASS ABCB6 ABCG2 ABLIM1 ACO1 ACOT13 ACTN1 ADA2 ADCY2 ADD2 ADGRV1 ADM AEN AFG3L2 AGO1 AGPAT5 AHCY AIF1L AK2 AK4 AKIRIN1 AKR1A1 ALDH18A1 ALDH1B1 ALDH3A2 ALDOA ALDOC ALG3 ALPL AMD1 AMT ANAPC1 ANK3 ANKRD12 ANKRD27 ANKRD37 ANKZF1 ANOS1 ANXA3 AP1M2 AP1S2 APEH APOBEC3B APOBEC3C APP ARG2 ARHGAP19 ARHGAP8 ARLN ARPP19 ARSK ASAH1 ASNS ASS1 ATG9A ATIC ATP1A1 ATP2C1 ATP5PD ATP6V1C1 ATXN7L1 AZIN1 B3GNT7 B9D1 BCAT1 BCKDK BCL11A BEND5 BHLHE40 BMPR1A BMS1 BNIP3 BSCL2 BUB1 BUB1B C1GALT1 C1QBP CALB1 CANX CAPN1 CAPRIN1 CASC3 CASP3 CBR1 CBS CCDC47 CCN1 CCN2 CCND2 CCNG1 CD200 CD24 CD320 CD55 CD9 CDA CDC42EP3 CDCA7L CDH1 CDH3 CDK16 CDKN1A CDYL CEBPZ CEBPZOS CELF1 CER1 CERS4 CFAP95 CHAC1 CHEK2 CHMP4C CHST4 CKB CKMT1A CKMT1B CLDN12 CLDN4 CLDN7 CLIC4 CLK3 CLTC CLU CMAS CNDP2 CNMD CNN2 CNOT1 CNOT7 CNTNAP2 COCH COPA CORO2A COX20 CRABP1 CRIPTO CRIPTO3 CSDE1 CSNK2A1 CTH CTR9 CTSC CTSD CUL4A CWC27 CXADR CXCL12 CYFIP2 CYP1B1 CYP26A1 CYP2S1 DAPK1 DAPK3 DARS1 DBNDD2 DCAF11 DCUN1D5 DDAH1 DDB1 DDIT4 DDR1 DDX21 DDX25 DDX3Y DDX41 DDX6 DENR DFFA DHCR24 DHCR7 DHTKD1 DIPK2A DKC1 DMD DMKN DNAH11 DNAJB6 DNMBP DNMT3B DPP3 DPPA4 DSG2 DTNA DTWD2 DUSP6 EDNRB EFEMP1 EGLN3 EGR1 EGR2 EIF4B EIF4EBP2 EIF4H ELP2 ENO1 ENO2 ENPP5 ENSA EPB41L5 EPCAM EPHA1 EPHX3 EPRS1 ERCC6L ERO1A ERRFI1 ESF1 ESRP1 ETV1 ETV4 EXOSC5 EZR F11R F3 FAM13A FAM162A FAM169A FAM222B FASTKD2 FBL FGF13 FIG4 FKBP11 FKBP4 FLII FLNA FNBP1L FOSL1 FOXH1 FTL FZD5 GABRB3 GAL GALNT2 GALNT7 GANAB GAPDH GART GATM GBE1 GCAT GCHFR GCNT2 GDF3 GFPT1 GFPT2 GGA2 GJA1 GLB1L3 GLG1 GNA14 GNAS GNB5 GNL3 GOLGA4 GPC4 GPI GPM6B GPR160 GPR176 GPRC5B GPT2 GRB7 GSTO1 GTF2H2 GUCA1A GYS1 HDAC3 HDAC5 HDHD5 HDLBP HELLS HGS HILPDA HK1 HK2 HLA-C HMBS HMGA1 HOOK1 HOOK2 HPN HSD17B12 HSD17B4 HSPA4 HSPA9 HSPB8 HSPD1 HSPE1 HTATIP2 HYCC1 IARS1 IARS2 IDH1 IDO1 IER2 IFI30 IFITM1 IFITM2 IGFBP2 IL17RD IMPDH2 INA INSIG2 INTS13 IPO4 IQGAP1 ISCA1 ITGA6 ITGB5 ITM2A ITM2C IVNS1ABP JADE1 JARID2 KAT7 KCTD6 KDM2B KDM3A KDM4C KDM5B KDM6A KIAA0319L KIF1A KLHL24 KPNA5 KRT18 KRTCAP3 L1TD1 LARS1 LASP1 LCK LDHA LEFTY1 LGALS3BP LIG3 LIN28A LMAN1 LRPPRC LRRC58 LSM12 MAD2L2 MAGED4 MAGED4B MAL2 MANBA MAP2K6 MAP7 MAPKAPK3 MCL1 MCM3 MCM4 MCM5 MCU MDH1 MDH2 MDM2 MDN1 METTL8 MGME1 MGST1 MIF MIMS1 MINDY2 MKRN1 MMS19 MRPL3 MRPL42 MRPS34 MRS2 MSH2 MSH6 MT1G MT1X MTA3 MTFP1 MTHFD1 MTHFD2 MTIF2 MUC3A MYC MYO1E NAA50 NAMPT NANOG NANOGP8 NANS NARS1 NAT10 NCAPD2 NCAPG2 NDC1 NDUFB4 NEFL NEFM NELL2 NFXL1 NGLY1 NIPSNAP1 NLGN4X NLN NLRP2 NMRK2 NODAL NOP2 NPM1 NR6A1 NRAS NRDC NUDCD1 NUDT15 OAT OAZ2 OCIAD2 OCLN ORC3 ORC4 OSBPL2 OTX2 P3H2 P4HA1 P4HA2 PAFAH1B1 PAICS PAK1 PAPOLA PARP1 PATJ PCBP1 PCDH10 PCDH11X PCDH11Y PCYT1B PDHB PDK1 PDK3 PDLIM1 PDPN PDXDC1 PEBP1 PERP PFKFB3 PFKFB4 PFKL PGAM1 PGK1 PGM1 PGM3 PHC1 PHGDH PIAS2 PIF1 PIM1 PIM2 PIP4K2C PIP4P2 PKM PLAAT3 PLAU PLBD1 PLEKHB2 PLOD2 PLPP1 PLPP2 PLPP5 PLS1 PLXDC2 PMAIP1 PMEL PODXL POFUT4 POLI POLR1B POLR2H POLR3G POR POU5F1 PPA1 PPP1R3B PPP2R1B PPP2R2B PPT1 PRDM14 PRDX1 PRKCI PROM1 PROSER1 PRPS1 PRRC1 PRSS8 PSAP PSAT1 PSIP1 PSMB8 PSMD2 PSMD3 PTBP1 PTGR2 PTP4A1 PTPN4 PTPRF PTPRZ1 PTTG1IP PUS7 PXN PYCR1 PYGL QSOX1 RAB11FIP4 RAB17 RAB20 RAB25 RAB38 RAB3B RAB3GAP2 RABGAP1L RARRES2 RASL11B RB1CC1 RBM47 RBPJ RDH11 RGMB RHBDF1 RHEB RIMKLA RND3 RNF130 RNF167 RNF19A RNF26 RNF5 ROR1 RPAP1 RPL39L RPS8 RRAS2 RRM2B RSL1D1 RTN3 SALL2 SCD SCG3 SEC24A SEC24D SEMA3A SEMA6A SEPHS1 SERBP1 SERINC5 SERP1 SERPINE2 SESN1 SET SF3B3 SFRP2 SGMS1 SHISA2 SIGMAR1 SINHCAF SKA3 SKIL SLC19A2 SLC1A5 SLC25A1 SLC25A36 SLC25A39 SLC25A4 SLC26A6 SLC29A1 SLC2A1 SLC2A3 SLC31A1 SLC39A1 SLC39A14 SLC3A2 SLC4A7 SLC5A6 SLC6A15 SLC6A6 SLC71A1 SLC7A3 SLC7A8 SMIM14 SMN1 SMN2 SMS SNAPC1 SND1 SNRPN SPAG5 SPECC1 SPINT1 SPINT2 SPP1 SQSTM1 STAG2 STC1 STC2 STIL STK26 STT3A STX3 SUCLA2 SUN1 SURF4 SYNGR3 SYT6 TAGLN TALDO1 TARS1 TARS2 TBC1D2 TBC1D9B TBL2 TCEA1 TCOF1 TERF1 TES TET1 TFRC TGIF1 THBS1 THBS2 THOC6 THY1 TIMCC TKT TLE1 TLK1 TM7SF2 TM7SF3 TM9SF1 TMED10 TMED2 TMEM131L TMEM147 TMEM167A TMEM183A TMEM45A TMSB4X TMX1 TNFRSF12A TNNT1 TOMM7 TPD52 TPI1 TRAP1 TRIM36 TRIML2 TRMU TSR1 TSTD1 TTC19 TTK TUBA4A TUBB2A TUBB2B TUBB3 TUNAR UBE2G1 UBE3A UCHL1 UCP2 UGP2 UGT8 UPK1A UPRT UQCRC1 USO1 USP28 USP44 USP5 USP9X UTP4 VASH2 VAT1 VAT1L VCAN VCL VDAC2 VKORC1 VLDLR VMA21 VMP1 VRTN VSNL1 VWDE WARS1 WDFY1 WDR12 WDR45B WDR54 WDR6 WEE1 WWC2 XBP1 XPO5 XPOT ZFP42 ZIC2 ZIK1 ZNF134 ZNF146 ZNF160 ZNF281 ZNF397 ZNF589 ZNF649 ZNF766 ZNF770 ZSCAN10
